Paper: PMC8183830
Source: Rummagene, which extracts columns of genes from supplementary tables. Genes are given as human symbols even where the study used another organism, and not in the table's order.

Column: medi-100-e26090.nxml--Gene
Caption: total DNA content was > 2.0 μg, and D (260 nm)/D (280 nm) was **1**  Gene variants identified by next-generation sequencingADCYAP1LRP1GSTM2EBF1TBXA2RSMSMT-ND2MT-CYBMT-ATP6NAP1L4NBEAP1SOX12ZNF195CA12RABEP1ZNF100DGKHPPARGC1AUSP16MVPLPIN1NCALDAP4S1RCHY1VPS13BASPNAPBB1IPASRGL1SLAIN1RNF19BNMD3CENPKFBLN7CCDC40HAS2-AS1DMRTA2NLRC3MCTP1CASC1CTB-43E15.3CCNJRP11-20D14.6IGHJ6LINC00854ZNF571FAM230CSMIM12RP11-230B22.1ANKRD45RNY4P16AC006994.3THUMPD3RP11-372E1.6FAM194ARP11-298O21.6CTC-255N20.1CCT6P3RP11-395B7.2RP11-65J3.3AP003062.1TSPAN19RP11-566K19.5GOLGA6L2RP11-166B2.1NPIPB5RP11-55869A11.3KRBA2AC090616.2CTB-25B13.12ZNF587RP13-150K15.1AL592183.1AL356585.1
Genes (49): THUMPD3, ZNF571, NMD3, APBB1IP, CENPK, KRABD2, SLAIN1, MCTP1, CA12, TSPAN19, MVP, AP4S1, TBXA2R, LPIN1, FBLN7, PPARGC1A, NLRC3, DMRTA2, DGKH, MT-ATP6, NAP1L4, ANKRD45, USP16, ASRGL1, SOX12, NPIPB5, ASPN, MT-CYB, CCDC40, SMIM12, ZNF195, EBF1, ZNF100, GSTM2, MT-ND2, ADCYAP1, CCDC200, RABEP1, ERICH6, NCALD, RNF19B, SMS, VPS13B, LRP1, ZNF587, CCNJ, DNAI7, RCHY1, GOLGA6L2
